Gene lists read by software from the paper's tables and supplementary files (Rummagene). Names were converted to human gene symbols, whatever the organism studied; row order is not kept.

Genes (120): ACAA2, ACO2, ACSL1, ACSL3, ACSL4, AIFM1, ALDH1B1, ALDH3A2, ALDH7A1, ALDH9A1, ALDOA, ALDOC, ARG2, ARHGAP1, ATP1A1, ATP1A3, ATP1B3, ATP5F1A, ATP5F1B, ATP5F1C, ATP5ME, ATP5MG, ATP5PB, ATP5PD, ATP5PO, CAMK2D, CAPN2, CAPNS1, CDC42, CNP, COX5A, CREBBP, CTNNB1, CYB5B, CYB5R3, CYCS, DLAT, DLD, DNM1L, ECHS1, ECI1, ECI2, EIF4E, ENO1, FASN, FKBP1A, GAPDH, GPD2, GPI, GRB2, GSR, GSTP1, HADH, HADHA, HADHB, HDAC1, HDAC2, HSD17B10, HSD17B4, HTRA2, HTT, IDH2, IGF2R, ITGB1, IVD, LAMA4, LAMB1, LAMC1, LMNB1, MAP2K1, MAP2K2, MAPK1, MFN2, MTHFD2, MTOR, NCSTN, NDUFS1, NDUFS3, NDUFV2, OGDH, PARK7, PDHA1, PDHB, PDHX, PFKL, PFKM, PFKP, PGAM1, PGK1, PGK2, PIK3C2A, PIK3C3, PKM, PLCG1, PPIF, PPP3CA, PRDX6, PRKAR1A, PRKAR2A, RAB35, RAP1B, RHOA, ROCK1, ROCK2, SCD, SCP2, SDHA, SMARCA4, SOD1, SOD2, TARDBP, TOMM34, TOMM70, TPI1, UQCRC1, UQCRC2, UQCRFS1, VDAC1, VDAC2, YES1
Column: 41598_2024_84493_MOESM26_ESM.xlsx-Table_10-Symbol

Paper: PMC11785952 (part 4 of 4)
